Source: Rummagene, which extracts columns of genes from supplementary tables. Genes are given as human symbols even where the study used another organism, and not in the table's order.

Genes (8): IL6, ICAM1, CRP, PLAT, SELE, SERPINE1, SELP, IL10
Column: 1758-5996-6-28.nxml--Variable; 1758-5996-6-28.nxml--Unnamed_0
Caption: positively and significantly related to AIx compared to subjects without metabolic syndrome (see Table **5**)  Correlations of AIx with clinical variables and cardiovascular risk factors in relation to TOAST stroke subtypeVariableWith metabolic syndrome (n: 45)CRPIL-1-βIL-6TNF-αE-selectinP-selectinVICAM-1ICAM-1IL-10vWFPAI-1TPA

Paper: PMC3942622
